Paper: PMC8684572
Source: Rummagene, which extracts columns of genes from supplementary tables. Genes are given as human symbols even where the study used another organism, and not in the table's order.

Column: 40529_2021_330_MOESM2_ESM.xlsx-Sheet1-Unnamed_1
Caption: In our study, 17 amino acid metabolism-related enzymes, including aspartate aminotransferase (AST), arogenate dehydratase **2**  Additional file 2: Table S2. The basic information of amino acid metabolism-related proteins
Genes (10): CD40LG, CD5, GCSH, SHMT1, PHGDH, ASNS, SRR, AMT, CS, DLD

Column: 40529_2021_330_MOESM3_ESM.xlsx-Sheet1-Unnamed_1
Caption: Our study identified 19 fatty acid metabolism-related proteins, including **3**  Additional file 3: Table S3. The basic information of fatty acid metablism-related proteins
Genes (11): AOC3, AASDHPPT, CRYZL1, ACAA2, ACAT1, ACAA1, ACOX3, ACOX1, ADH1C, ACOXL, ALDH3A1

Column: 40529_2021_330_MOESM4_ESM.xlsx-Sheet1-Unnamed_1
Caption: and six pyruvate kinases (PKs), were identified in orchid (Fig. 5a and Additional file **4**)  Additional file 4: Table S4. The basic information of energy metabolism-related proteins
Genes (13): PDP1, MDH2, PGLS, TKT, ALDOA, H6PD, PGK1, A4GALT, GPI, CS, IDH2, PFKFB3, ENO3
